Paper: PMC12552751
Source: Rummagene, which extracts columns of genes from supplementary tables. Genes are given as human symbols even where the study used another organism, and not in the table's order.

Column: 41420_2025_2770_MOESM2_ESM.docx-0-Name
Genes (10): DOCK2, TMEM121, GAPDH, GFRA3, TRIM35, STBD1, HSPA6, EP300, GRAMD2A, PRR18
